Source: Rummagene, which extracts columns of genes from supplementary tables. Genes are given as human symbols even where the study used another organism, and not in the table's order.

Genes (16): APC2, SLC15A2, SLC16A11, SLC16A2, SLC16A9, SLC24A1, SLC2A13, SLC2A3, SLC38A3, SLC4A3, SLC4A4, SLC6A15, SLC6A17, SLC6A3, SLC9A1, SLCO1C1
Column: 41598_2020_Article_77297.nxml--Protein_name
Caption: SLC differ between PVEC and ABEC. In mice, this family of membrane proteins includes **3**  Differentially expressed SLC transporters in PVEC vs. ABECEAAC1, EAAT1OATP1C1GLUT3AE3NTT73MCT9APC2OATP-3ZIP12j, LZT-Hs8MCT8SNAT3NBCe1CAT-2 (A or B)PEPT2GAT-1NTT4HMITEAAC1, EAAT3Na+/K+/Ca2+-exchange protein 3ORCTL-2DATMCT11NCKX1NHE1

Paper: PMC7683543
